Paper: PMC11513826
Source: Rummagene, which extracts columns of genes from supplementary tables. Genes are given as human symbols even where the study used another organism, and not in the table's order.

Column: mmc1.pdf-25-mRNA; mmc2.pdf-57-mRNA
Genes (16): TRPA1, SCN11A, TRPV1, OPRM1, PIEZO2, TAC1, P2RX3, OPRL1, TRPM8, OPRD1, SCN10A, SPP1, GFRA2, MRGPRD, NTRK1, OPRK1
